Paper: PMC10804771
Source: Rummagene, which extracts columns of genes from supplementary tables. Genes are given as human symbols even where the study used another organism, and not in the table's order.

Column: 12906_2023_Article_4314.nxml-Table_2-Hub_Targets
Genes (12): AR, CCND1, EGFR, ESR1, HSP90AA1, IGF1R, MAPK14, MAPK3, PTGS2, TNF, TP53, VEGFA
